Gene lists read by software from the paper's tables and supplementary files (Rummagene). Names were converted to human gene symbols, whatever the organism studied; row order is not kept.

Genes (217): SPDEF POU4F3 MLX EGR2 CEBPG RARB ESR1 MAFF IRF7 MEIS2 SPIC NR3C1 MYC HOXC13 BHLHE40 MEF2B KLF9 NR1I2 ZNF740 ZNF816 ZKSCAN1 NFE2 REST ZNF76 NFIX JUND JUN RFX2 ZNF382 MYBL2 SMAD3 TGIF1 MAFA ARNT2 ELK1 FOSL1 SOX14 SREBF1 ZNF528 MYBL1 IRF4 ZIC1 GRHL2 HES7 ELF4 FOS CREM NEUROG2 ZNF708 PPARG NR6A1 ZNF274 ZNF136 ZIC5 ZBTB33 ZNF574 POU5F1 PBX3 PAX5 SOX12 ZNF707 TP63 HEY2 CTCF DMRTC2 PKNOX2 BHLHE41 SOX2 ONECUT3 NFKB1 OVOL1 TFAP2B PKNOX1 ZNF331 FOXF2 IRF6 BACH2 JUNB E2F3 ZNF784 OVOL2 KLF4 RXRG ONECUT1 KLF17 THRB TFAP2C ZNF680 NFKB2 ZSCAN31 ETV2 HNF1A PAX1 NR2F1 RFX5 ZSCAN29 HES2 RARG HSF4 NFIB PAX3 ZNF320 ZNF143 BCL6 EGR1 TGIF2 CEBPA CREB3L4 JDP2 ZFP42 PAX9 BHLHE23 EBF3 RREB1 KLF13 NR1D1 ATF4 ZNF610 NR2F6 SRF NR1D2 MYCN ERF CREB3L1 PAX6 POU4F1 RORA ZNF85 PHOX2B MYF6 E2F4 IRF9 XBP1 ZNF214 ZNF135 ATF6 HINFP TGIF2LX MEF2D TEAD1 HNF4G HES6 SMAD5 ZNF652 PROX1 ATF7 CREB1 EHF ZNF675 ATF2 IRF2 PPARD NHLH2 RFX1 ZNF768 ZBTB32 SOHLH2 ZNF418 HNF1B ZBTB7B NFYB ZNF343 ZNF460 ZNF684 ZNF282 TBX20 GRHL1 TEAD2 FERD3L MAF EBF1 ESRRB ESRRA IRF5 ZBTB14 ZNF93 ZNF24 HNF4A HSF2 HEY1 ELF1 ZNF449 MLXIPL ZNF682 CREB3 TFAP2A TGIF2LY NFIC MITF E2F7 TCF7L1 USF1 ZNF8 TBXT TBX19 HSF1 IRF3 ZNF16 MSC POU4F2 ZNF324 RELA SPIB RXRB ATF3 ZNF140 MAFK E2F1 SIX1 ZSCAN4 TP53 ZIM3 EOMES SIX2 GABPA IRF8 PBX1
Column: 41598_2025_86705_MOESM5_ESM.xlsx-TF_All-TF_name; 41598_2025_86705_MOESM5_ESM.xlsx-TF_All-description; 41598_2025_86705_MOESM5_ESM.xlsx-TF_Blood-TF_name; 41598_2025_86705_MOESM5_ESM.xlsx-TF_Blood-description; 41598_2025_86705_MOESM5_ESM.xlsx-TF_Skin-TF_name; and 1 more

Paper: PMC11791194 (part 3 of 3)
